Paper: PMC12592354
Source: Rummagene, which extracts columns of genes from supplementary tables. Genes are given as human symbols even where the study used another organism, and not in the table's order.

Column: 41467_2025_64686_MOESM1_ESM.pdf-25-Target
Genes (12): NCAM1 CD19 SELL IL17A CD40LG CD69 IL2 TNFRSF9 CD4 TNF LAMP1 CD8A
